Paper: PMC8616729
Source: Rummagene, which extracts columns of genes from supplementary tables. Genes are given as human symbols even where the study used another organism, and not in the table's order.

Column: v1.xml-Table_1-NLI
Genes (6): CD2, CD1A, C4A, C7, CD4, C6
